Gene lists read by software from the paper's tables and supplementary files (Rummagene). Names were converted to human gene symbols, whatever the organism studied; row order is not kept.

Genes (5): TXNIP HMOX1 NLRP3 GSDMD NQO1
Column: main.nxml--Target

Paper: PMC12355063
